Paper: PMC11647701
Gene lists read by software from the paper's tables and supplementary files (Rummagene). Names were converted to human gene symbols, whatever the organism studied; row order is not kept.

Column: JHA2-5-1243-s010.xlsx-EliminatedSNPsFull-Gene_refGene
Genes (36): ABL1, ASXL1, ATRX, BCOR, BCORL1, CALR, CBL, CBLB, CBLC, CDKN2A, CEBPA, CSF3R, CUX1, DNMT3A, ETV6, EZH2, FLT3, GATA2, IDH1, IDH2, IKZF1, KDM6A, KIT, KMT2A, KRAS, MYD88, NOTCH1, PHF6, PTPN11, RAD21, RUNX1, SMC3, STAG2, TET2, TP53, ZRSR2

Column: JHA2-5-1243-s007.xlsx-CD34_vs_CD34--Gene_Symbol
Genes (42): AGAP3, AIF1, BMAL2, CD36, CES1, CR1, CRIP2, CSTA, CYBB, ELP4, FAU, FBP2, FCGR3B, FCN1, FGR, GIMAP8, GTPBP3, GUCY1B1, IFIT2, IGF2R, ILDR1, LDB1, LGALS3, LRRC25, MACIR, MARCKS, MNDA, NCOA7, NPM3, PPIL4, RAD18, S100A11, S100A6, S100A8, S100A9, SAMHD1, SERPINB10, SH2D1A, SLC24A1, TCF4, TOE1, UBE2NL

Column: JHA2-5-1243-s007.xlsx-CD34_vs_Bulk_MNCs-Gene_Symbol
Genes (32): AIF1L, BMAL2, BPI, CD36, CDK2AP1, CLC, CR1, CRIPT, CYBB, FAU, FCGR3B, FGR, GINS3, H1-7, HMGN5, IFIT2, ILDR1, MACIR, MARCKS, MNDA, NPM3, NUCKS1, RAD18, RNF168, S100A8, S100A9, SERPINB10, SLC24A1, SLC9A8, TCF12, TUBGCP6, UBE2NL

Column: JHA2-5-1243-s002.xls-CD34pos_vsCD34neg_Downregulated-Submitted_entities_hit_interactor
Genes (7): CES1, EBP, HADH, LGALS3, PSAP, SDCBP, TUBA4A

Column: JHA2-5-1243-s015.xlsx-FLT3-ITD-Gene_Name
Genes (59): ACY3, ADA, ADA2, AK4, ANXA1, ANXA5, BASP1, BEND5, BLVRA, BST2, CAMK2D, CES1, CRIP2, DNASE2, DPYSL2, ECHDC3, FCGRT, FOXC1, GBP1, GBP4, GIMAP7, GLA, GNPDA1, HLA-DMB, HLA-DPA1, HLA-DQA1, HMGA2, HSPB1, IFI30, ITPR2, LILRB4, LY86, MAP1A, MARCKS, MSI2, MT1F, MTSS1, NCF1, NCF2, NRGN, OPTN, OTULINL, PBXIP1, PIK3C2A, QPRT, RAD51B, RGS10, RPS4Y1, S100A12, SAMHD1, SCPEP1, SERPINB10, SERPINB8, SERPINB9, SH3BGRL2, STRC, SULT1A1, TRIM16, VIM

Column: JHA2-5-1243-s015.xlsx-RUNX1-Gene_Name
Genes (81): ACP3, ACY3, AKR1C3, ALOX5AP, AZU1, CD34, CD36, CD63, CLC, CPVL, CRABP1, CSTA, CTSG, CTSL, CYBB, DEFA3, ELANE, ENO2, ERG, FAU, FBP1, FBP2, FCER1G, FCN1, FHIP1B, FHL1, FOXO1, GBP4, GNAL, H1-0, H2BC21, HMGA2, HNMT, HPS5, IFI30, IL4I1, ISG20, ISYNA1, KYNU, LGALS3, LSP1, LYZ, MACROH2A2, MNDA, MPO, NCF1, NCF4, NPC2, NPM1, OPTN, P4HB, PALM2AKAP2, PDE4D, PDK1, PRKCD, PROM1, RAD51B, RBPMS, RGS10, RNASE6, RPL36AL, RPN1, S100A11, S100A8, S100A9, S100P, SAMHD1, SERPINB10, SERPINB9, SLC2A5, SOD2, SPTBN5, SRGN, TCF4, TMEM143, TMEM263, TMT1B, UBASH3B, UTS2, VIM, ZNF302

Column: JHA2-5-1243-s005.xlsx-Sheet1-Unnamed_1
Genes (52): AKR1C3, ALOX5AP, ANXA1, AZU1, CD34, CD36, CD63, CLC, CPVL, CSTA, CTSG, CYBB, ELANE, ENO2, ERG, FBP1, FCER1G, FCN1, FHL1, GBP4, HSPB1, ISG20, ISYNA1, LGALS3, LSP1, LYZ, MNDA, MPO, NCF1, NCF4, NPC2, NPM1, P4HB, PDK1, PRKCD, RGS10, RPL36AL, RPN1, S100A11, S100A8, S100A9, S100P, SAMHD1, SERPINB10, SERPINB9, SLC2A5, SOD2, SRGN, TCF4, TMEM263, UBASH3B, VIM

Column: JHA2-5-1243-s008.xlsx-FLT3-ITD-Gene_Name
Genes (291): ABI3, ACAT1, ACP5, ADA, ADA2, ADAMTS10, ADAMTS14, ADCY3, ADGRA2, ADGRE1, ADGRG5, AFF3, AGTPBP1, AGTRAP, AKT3, ALDH3A2, ARHGAP31, ARSD, ASAP1, ASF1B, ATP10A, ATP1B1, AURKB, B3GNT7, BAG3, BASP1, BIK, BIRC5, C19orf38, C3orf80, C5AR1, CAMK1, CARHSP1, CCNA2, CCNB2, CCR2, CD14, CD163, CD1D, CD48, CDA, CDC20, CDCA7, CDCP1, CEACAM4, CEBPD, CENPM, CFH, CGAS, CLEC2B, CLSTN3, COL4A5, CPA3, CPNE7, CPXM1, CX3CR1, CXCL16, DBN1, DCUN1D3, DDX3Y, DHRS3, DOCK10, DOK1, DOK3, DSC2, DYNLT5, ECHDC3, EFCC1, EGLN1, EIF1AY, EMILIN1, ENDOD1, EPS8, EPSTI1, ESAM, FAAH, FAM20C, FBXO44, FCGRT, FGD2, FGFBP2, FGFR1, FGL2, FOXC1, FOXM1, FOXO1, GABBR1, GATA2, GBP1, GMDS, GNPDA1, GPA33, GPR174, GRIK5, H1-0, H2AC25, H2BC26, HBB, HERC5, HEXB, HGF, HHEX, HJURP, HLA-DMB, HLA-DOA, HLA-DQA1, HLA-DQA2, HLA-DQB2, HMGB2, HOXA3, HOXA5, HOXA6, HOXA7, HOXB2, HOXB3, HOXB4, HOXB5, HOXB6, HTR1F, HTRA3, HVCN1, IFI44L, IGFBP7, IGSF10, IGSF6, IL12RB2, IL16, IL1RN, IL6ST, IQGAP3, IQSEC1, IRAK2, IRF8, ITGA7, ITPR2, JDP2, KCNA3, KDM5D, KIF26B, KIFC1, KRABD2, LILRB1, LILRB4, LMNB1, LOXL3, LRP1, LRP3, LRP6, LY86, MACROH2A1, MAML2, MAN1A1, MAP1A, MAP7, MARCHF1, MDGA1, MEFV, MFAP4, MICAL1, MKI67, MLLT3, MMP2, MPEG1, MPZL1, MS4A6A, MSI2, MT2A, MTSS1, MX1, MYCN, MYO1C, NBL1, NCAPG, NCF1, NCF2, NFAM1, NID1, NKX2-3, NMUR1, NRGN, NT5DC3, NUAK2, NUDT8, NXT2, OCIAD2, OCLN, OPTN, ORC1, OTUD1, OTULINL, P2RY13, PAG1, PAK1, PALM2AKAP2, PBX3, PDGFD, PEAR1, PIEZO2, PIK3CD, PLBD1, PLD4, PLEKHG3, PLK1, POLR1F, PON2, POU2F2, PPP1R26, PRKCA, PROM1, PTPRM, QPRT, RAB31, RAD51AP1, RAMP1, RASD1, RBM47, RCN3, REN, RETN, RETREG1, RGS10, RHOH, RHOU, ROBO3, RPS4Y1, RPS6KA2, RRM2, RTL5, S100A12, SCIMP, SCN9A, SCPEP1, SDK2, SELENOP, SERPINB10, SETBP1, SHCBP1, SHMT2, SIAE, SKA3, SLA2, SLC12A9, SLC22A4, SLC40A1, SLC41A1, SLCO4A1, SOWAHD, SPC24, SPRY1, SRGAP2, ST8SIA6, STARD8, STARD9, STON2, STXBP5, SUSD3, SVIL, TBC1D16, TENT5C, TESPA1, TFDP2, TNFRSF1B, TOP2A, TP53I11, TREML2, TRH, TROAP, TRPM2, TSPAN7, UBE2C, UHRF1, USP20, USP44, USP9Y, UTY, VANGL1, VCAN, VDR, VSTM1, WDR86, WT1, XAF1, ZFHX3, ZFY, ZNF14, ZNF521, ZNF532, ZNF711, ZNF804A, ZSCAN9, ZWINT

Column: JHA2-5-1243-s008.xlsx-RUNX1-Gene_Name
Genes (270): ABHD17B, ABO, ACP3, ADCY3, AIFM3, AP5B1, APOBR, APOC2, APOL3, APP, AQP3, ARTN, ASRGL1, BAALC, BEND5, BRI3BP, C1orf162, C1orf21, C3AR1, C3orf80, CALCOCO2, CCR1, CD109, CD14, CD1D, CD200, CD276, CD300E, CD34, CD36, CD63, CD74, CD96, CDA, CDCA7, CDYL2, CEP68, CKAP4, CLC, CLEC7A, CLIP4, CLU, COA3, COL23A1, CPNE3, CPNE7, CPVL, CRIM1, CSF2RB, CST3, CSTA, CTSG, CTSL, CTSZ, CX3CR1, CYBB, DEFB1, DMXL2, DOCK1, DOCK6, DOK2, DPPA4, DSC2, ECHDC3, EGFL7, ENO2, ERG, ETS1, ETV5, F2R, F2RL1, FAAH, FAM171B, FBP1, FCER1A, FCER1G, FCN1, FGD4, FGFBP2, FGL2, FGR, FNBP1L, FOXO1, FOXO3, FRRS1, G0S2, GASK1B, GBP4, GGT5, GIPC3, GNA12, GOLM1, GPR183, GRIK5, H1-0, H1-3, H2BC9, H4C6, HAL, HBD, HBEGF, HCAR2, HCAR3, HK3, HLA-DOA, HNMT, HSD17B4, HTR1F, ICOSLG, IFI30, IGFBP2, IGLL1, IL12RB2, IL1RN, IRX5, ITGA9, JUP, KCNK17, KLF7, KMT2A, L3MBTL4, LAX1, LGALS12, LGALS3, LILRA1, LIN7A, LMO2, LPAR6, LRCH1, LRG1, LSP1, LTBP1, LTBP3, LTC4S, LYZ, M6PR, MACROH2A2, MAFB, MAML2, MAN1A1, MAP3K14, MARCHF3, MCEMP1, MCTP2, ME3, MEFV, MFSD2A, MLLT3, MMP28, MN1, MNDA, MS4A3, MSRB1, MTURN, NCOA7, NDN, NHSL2, NIPAL2, NPR3, NRG4, NUAK2, OBSCN, OCEL1, OPTN, P2RY2, PALM2AKAP2, PAM, PARP12, PCMT1, PDE4B, PDGFC, PEAK1, PELI2, PGAM1, PHLDA1, PLAUR, PLBD1, PLCG1, PPP1R16B, PPP1R27, PPP3CC, PRICKLE1, PRKCH, PRKD3, PROM1, PTAFR, PTPRJ, PTX3, RAB38, RBM38, RBPMS, RETN, RFX8, RGS18, RHOU, RIMKLB, RNASE2, RNASE3, RUNX3, S100A12, S100A8, S100A9, S100B, SCML2, SDK2, SEC24D, SERPINA1, SERPINB10, SERPINB2, SERPINB6, SERPINB9, SIGLEC10, SIGLEC12, SIRPA, SIRPB1, SIRPB2, SLC11A1, SLC37A1, SLC37A3, SLC39A11, SLC44A2, SNRPN, SNURF, SOCS2, SORBS3, SORL1, SPARC, SRGN, STAB1, STAC3, STARD9, STMN3, STRBP, TAB2, TCF7L2, TCP11L2, TFPI, TGFBRAP1, THBD, THBS1, TIMP1, TLE1, TMEM140, TMEM150B, TMEM263, TMEM268, TMIGD2, TMT1B, TNF, TNFSF12-TNFSF13, TOX, TRAF5, TREM1, TRMT6, TSC22D1, TSPAN7, TST, TTC28, TXNIP, UBASH3B, UQCR10, VAV3, VCAN, WIPI1, XPA, YBX3, ZBTB8A, ZC3H12C, ZNF385A, ZNF641

Column: JHA2-5-1243-s008.xlsx-NPM1-Gene_Name
Genes (67): ACY3, ADAM17, ADAMTS10, ADGRL1, APP, AR, ATP10A, ATP6V1B2, BAALC, CBX2, CD34, CDCA7, CYSLTR2, DDIT4, DMXL2, EMILIN1, EPHB4, ESAM, GNG7, GP1BB, GPX7, H4C6, HERC5, HOXA3, HOXA4, HOXA5, HOXA6, HOXA7, HOXB2, HOXB3, HOXB4, HOXB5, HOXB6, IER3, IFITM1, IGSF10, ITM2C, LRP6, MLLT3, MN1, MPP7, MX1, NKX2-3, NRG4, NT5DC3, NUDT8, OCLN, PBX3, PDGFD, PSTPIP2, PTPRC, PTX3, RAMP1, RPS6KA2, SEPTIN5, SETBP1, SLC41A1, SLC44A2, SNRPN, SNURF, SPARC, SPRY1, STARD9, TMEM65, TMIGD2, TRH, TSPAN7

Column: JHA2-5-1243-s008.xlsx-IDH1_and_2-Gene_name
Genes (158): ABTB3, ADGRE1, ANKRD13C, ANP32B, APPBP2, ARHGAP22, ARHGEF19, ARMCX3, ARV1, ATF7-NPFF, ATG9A, BAZ1B, BECN1, BKGD, BMF, BPGM, CACFD1, CACNB3, CCT7, CDS2, CENPS-CORT, CFAP36, CHP1, COA3, CPT1A, CYTH4, DCP1B, DDX39B, DET1, DIP2A, DNAJC15, DORIP1, DYNC2LI1, EIF2AK1, EIF2B3, ELOVL6, ENTREP3, EPB41L2, EPCAM, EREG, EXT1, FANCB, FBXO4, FLT4, FN3K, FURIN, GFI1B, GNS, GOLGA8H, GOSR1, GPR141, GPR27, GPR52, GTF2F2, HADHB, ICE2, IFT22, IGHMBP2, IMMP1L, ISY1-RAB43, ITPA, JARID2, JCAD, KAT6A, KLKB1, LONP1, LRRC39, LRRC47, LYG1, MALSU1, MBOAT2, MDC1, MEX3A, MGRN1, MPV17L, MRPL28, MRPS5, MTERF1, NCF2, NCK2, NDUFAF6, NGDN, NSUN4, OXSM, PCNX2, PDE7A, PDZD8, PLEKHO2, PM20D2, PNRC1, POLR2J, POMP, PPP6R2, PRC1, PRMT2, PYCARD, RAB32, RAB39B, RASL11A, RBM8A, RGS1, RIOX1, RNF31, ROBO4, RP2, RPS23, RUMY2, SCN3A, SCRN3, SERF2, SH3BP2, SIGLEC14, SIRPB2, SLC29A3, SNX1, SPDL1, SSH2, SWSAP1, TAF5, TARS1, TAS2R60, TBC1D17, TBC1D31, TBC1D32, TCF3, THBS1, THEMIS2, TMEM126A, TNFRSF10C, TP53BP1, TRIM22, TRPS1, TUBGCP3, TUT7, TYW1, UBE2T, UCN, UGCG, UQCR10, USF1, USO1, USP10, VWA5A, VWA7, WASHC4, WHAMM, WRNIP1, XYLT1, ZBTB25, ZBTB34, ZDHHC2, ZMAT5, ZNF316, ZNF468, ZNF587, ZNF655, ZNF747, ZYG11B

Column: JHA2-5-1243-s012.xlsx-FLT3-ITD-SWOG27_Discovery_Cohort; JHA2-5-1243-s012.xlsx-FLT3-ITD-Unnamed_5
Genes (27): ADA, ADA2, BASP1, ECHDC3, FCGRT, FOXC1, GBP1, GNPDA1, HLA-DMB, HLA-DQA1, ITPR2, LILRB4, LY86, MAP1A, MSI2, MTSS1, NCF1, NCF2, NRGN, OPTN, OTULINL, QPRT, RGS10, RPS4Y1, S100A12, SCPEP1, SERPINB10

Column: JHA2-5-1243-s012.xlsx-RUNX1-SWOG27_Discovery_Cohort; JHA2-5-1243-s012.xlsx-RUNX1-Unnamed_5
Genes (34): CD34, CD36, CD63, CLC, CPVL, CSTA, CTSG, CTSL, CYBB, ENO2, ERG, FBP1, FCER1G, FCN1, FOXO1, GBP4, HNMT, IFI30, LGALS3, LSP1, LYZ, MNDA, OPTN, PALM2AKAP2, PROM1, RBPMS, S100A8, S100A9, SERPINB10, SERPINB9, SRGN, TMEM263, TMT1B, UBASH3B

Column: JHA2-5-1243-s001.xlsx-CR-Gene_Symbol
Genes (231): AACS, AAK1, ADAR, ADGRE2, AKAP11, ANKRD35, AOAH, APLP2, APOL2, ARHGAP9, ARK2N, ARL6IP6, ASH2L, ATF7, ATG5, ATP2B1, AVL9, AZU1, BAG4, BCAT1, BCLAF1, BCR, BOD1L1, BZW1, CACUL1, CARD19, CARD8, CASS4, CCDC90B, CD34, CD38, CHCHD6, CHPF2, CHTOP, CIB1, CISD1, CNNM3, CNST, COMMD3, CORO2A, COX16, CRACD, CREG1, CSF3R, CYB5R3, CYTH4, DAXX, DCLRE1C, DDX17, DDX3Y, DERA, DLG1, DNAJA3, DNAJC17, DNAJC8, DOT1L, DRAP1, DYNLL1, EDF1, EEFSEC, EIF3A, EIF4A1, EIF4EBP2, EIF4ENIF1, EOGT, ESF1, EVL, FGFR1OP2, FIG4, FIS1, FLYWCH2, FYCO1, GFM2, GFPT1, GOLIM4, GTF2F1, GTF2H1, HADH, HARS1, HDDC3, HDGFL2, HECTD3, HNRNPA1, HNRNPA3, HNRNPAB, HNRNPC, HNRNPD, HNRNPF, HNRNPH3, HNRNPL, HNRNPM, HNRNPU, HNRNPUL1, HOMER3, HSPD1, HSPE1, HTRA2, IFIH1, IFT22, IK, JAK1, KHDRBS1, KIF15, KLHDC4, LRMDA, LRRC41, LSM1, LSM14A, MAN2B2, MAP7, MAVS, MECP2, MED16, MED4, MFF, MIF4GD, MIX23, MNAT1, MOB4, MPV17, MRPS11, MTMR9, MTRFR, NABP2, NCAPD3, NCAPH2, NCK2, NDUFS4, NELFE, NHERF1, NSUN2, NUCLEOLIN, NUP62, OFD1, OPA1, OSBPL9, P2RX4, PAPSS1, PARN, PDE3B, PGD, PHB1, PHF14, PIGX, PLD1, PLPP6, PPM1F, PPP1CA, PPP1R18, PPP4R3B, PRCC, PRG2, PRKD2, PRMT1, PSPC1, PTPN1, PUS1, PYGB, RAB27A, RAB35, RAB44, RABGGTA, RACK1, RAE1, RBBP6, RBM15, RBMX, RBPMS, REEP5, RHEB, RHEX, RNF13, SARNP, SEC24A, SEC24D, SELENOH, SEPTIN8, SEPTIN9, SERPINA6, SF3A2, SF3B2, SF3B4, SF3B6, SFPQ, SFXN3, SH3BP5L, SHFL, SLC27A2, SMNDC1, SNRNP70, SNRPA, SORBS3, SPC25, SRSF4, SRSF9, SSB, STEAP3, STK11IP, SUCLG1, SUMO2, TAF2, TERF2IP, THOC7, TIMM13, TMEM143, TNPO3, TOMM22, TOMM70, TRA2A, TRIT1, TRMT2A, TRNAU1AP, TSLIG3C, TUFM, TXNDC11, UNC13D, USP16, VDAC2, VNN1, VPS13C, VPS53, VRK2, WDR6, WWP2, XRCC6, YY1, ZC3H6, ZDHHC20, ZFR, ZNF148, ZNF212

Column: JHA2-5-1243-s001.xlsx-OS-Gene_Symbol
Genes (449): AAK1, AAR2, ABCB8, ABCD4, ABCF3, ACTR10, ADO, AFF1, AHCY, AHDC1, AIMP1, AIMP2, AKAP11, ALDH16A1, ALKBH3, ANKLE2, ANKRD35, ANKRD54, ANO6, AOAH, AP1G2, AP1S1, APEH, APLP2, APOL2, ARAF, ARFGAP1, ARFGEF2, ARHGAP25, ARHGAP9, ARHGEF11, ARHGEF17, ARHGEF40, ARK2N, ARL2BP, ARMC8, ASL, ATAD2B, ATG5, ATP5ME, ATP6V0A2, ATP6V1C1, AVL9, BAD, BBX, BCAT1, BCL11A, BCL9L, BCLAF1, BOD1L1, BRD1, BRD4, BRPF1, BST1, C5AR1, C9orf78, CABIN1, CARD19, CASS4, CCDC32, CCDC90B, CCNY, CD163, CD46, CD55, CDC50A, CES1, CETN3, CHCHD6, CHTOP, CHUK, CISD1, CLIP2, CLTC, CMC2, CNST, CNTRL, COL4A5, COMMD2, COMMD3, COMMD8, COMTD1, COPG2, COPS4, COQ6, CPSF7, CREG1, CSF2RA, CSF3R, CST3, CSTF2, CSTF2T, CTPS1, CXXC1, CYB5R3, CYB5R4, DAGLB, DAXX, DCLRE1C, DDX3X, DDX3Y, DEF6, DERA, DHRS9, DICER1, DIDO1, DRAP1, DYNC1H1, DYNC1LI1, DYNLL1, DYNLT1, EDF1, EEF2, EIF2B3, EIF2B5, EIF2S1, EIF2S2, EIF3A, EIF3B, EIF3D, EIF3E, EIF3F, EIF3H, EIF3I, EIF3K, EIF3L, EIF3M, EIF4A1, EIF4ENIF1, ELMO2, EOGT, EP300, EPPK1, ERGIC2, ERMP1, ESS2, ETF1, EVI2B, EVL, FCSK, FGFR1OP2, FHL1, FIG4, FIS1, FLYWCH2, FNTA, FRYL, FTH1, FTL, FTO, FYCO1, GAA, GAK, GBF1, GDI2, GET3, GFM2, GFPT1, GFUS, GM2A, GMPPB, GNAI3, GNAQ, GNS, GPBP1L1, GPCPD1, GPSM1, GTSF1, HARS1, HBD, HDAC5, HDGF, HDGFL2, HECTD3, HMBS, HMCES, HMGA2, HNRNPA3, HNRNPL, HNRNPU, HNRNPUL1, HTATSF1, HUWE1, IDE, IFT22, INPP4B, IPO9, ITCH, ITGB3, JAK1, KANK2, KHDRBS1, KHSRP, KPNA1, KPNA3, KPNB1, KRT18, LAMP1, LIPA, LMNB2, LRBA, LRMDA, LRPAP1, LRRC41, LSM14A, LUZP1, MAP2K4, MAP7, MAP7D1, MAP7D3, MAPRE1, MBD1, MECP2, MED1, MED16, MED4, METTL26, MFF, MGME1, MICALL1, MIDEAS, MIX23, MLF2, MNAT1, MOB4, MPG, MPI, MPZL1, MRPL32, MRPS16, MRPS25, MRPS27, MRPS35, MRPS6, MRPS9, MSL1, MSL2, MTHFR, MTMR9, MTRES1, MTRF1L, MTRFR, MYD88, NAB1, NABP2, NACC2, NANP, NCOR2, NCSTN, NELFE, NFATC2IP, NIPSNAP3B, NME3, NRAS, NT5DC1, NUP214, NUP62, OSBPL11, OSBPL3, OSBPL9, OSCAR, P2RX4, PAPSS1, PARP1, PDCD6IP, PDCD7, PDIA4, PDLIM7, PDXDC1, PDZD11, PGD, PGM3, PGP, PHB1, PHC1, PHF14, PHKB, PIAS1, PIP4K2A, PLBD2, PLPP6, POMP, PPCS, PPHLN1, PPIL1, PPM1F, PPP1CA, PPP1R13L, PPP4R1, PRCC, PRG2, PRKAA1, PRKAG1, PRKD2, PRMT2IP, PRR12, PRRC2A, PSIP1, PSMD1, PSMD13, PSMD2, PSMD8, PSMG4, PTCD3, PTPRCAP, PYGB, PYURF, RAB18, RAB27A, RAB35, RAB8A, RABGGTA, RACK1, RAE1, RAI1, RALGAPA2, RAP1B, RAP2B, RARS1, RASA2, RASAL3, RASSF3, RBBP6, RBM10, RBM15, RBM26, RBM33, RBMX, RBMXL1, REEP5, RHOA, RIPK1, RNASEL, RNF20, RPRD2, RPS7, RUNX2, SARNP, SCAF11, SCOC, SEC23B, SEC24A, SEC24C, SEC24D, SELENOH, SELENOS, SEPTIN1, SEPTIN8, SEPTIN9, SF3B5, SFPQ, SIPA1, SIVA1, SLC27A2, SLC30A1, SNRNP27, SNRNP70, SNX30, SORBS3, SP140L, SPINK2, SPTBN5, SRF, SRSF3, SRSF9, SSB, SSH2, STEAP3, STK10, STX11, SYNGR2, TACC3, TATDN2, TCF20, TCF4, TECPR2, TERF2IP, THADA, THG1L, THOC7, THRAP3, TIMM13, TIMM17A, TIMMDC1, TKTL1, TMBIM6, TMEM115, TNFAIP8, TNPO3, TNRC6B, TOMM22, TOMM70, TP53I3, TPP2, TRAPPC9, TRIM26, TRIP6, TSLIG3B, TXNDC11, TXNRD3, UBE2E2, UBE2J1, UBE2K, UBL4A, UBR2, UBXN4, UGGT1, UNC13D, UNC93B1, USP16, USP4, VAMP4, VARS1, VAV2, VDAC2, VEZF1, VNN1, VPS13C, VPS4A, VPS50, VPS52, VPS53, VTI1A, WDR5, WWP2, XPO4, YKT6, YLPM1, YY1, ZC3H11A, ZC3H7A, ZC4H2, ZDHHC20, ZFR, ZFYVE16, ZHX1, ZNF148, ZNF189, ZNF212, ZNF3, ZNF326, ZNF384, ZNF397, ZNF414, ZNF48, ZNF655, ZNF852, ZZEF1, ZZZ3

Column: JHA2-5-1243-s001.xlsx-Common_in_CR_and_OS-Unnamed_0
Genes (122): AAK1, AKAP11, ANKRD35, AOAH, APLP2, APOL2, ARHGAP9, ARK2N, ATG5, AVL9, BCAT1, BCLAF1, BOD1L1, CARD19, CASS4, CCDC90B, CHCHD6, CHTOP, CISD1, CNST, COMMD3, CREG1, CSF3R, CYB5R3, DAXX, DCLRE1C, DDX3Y, DERA, DRAP1, DYNLL1, EDF1, EIF3A, EIF4A1, EIF4ENIF1, EOGT, EVL, FGFR1OP2, FIG4, FIS1, FLYWCH2, FYCO1, GFM2, GFPT1, HARS1, HDGFL2, HECTD3, HNRNPA3, HNRNPL, HNRNPU, HNRNPUL1, IFT22, JAK1, KHDRBS1, LRMDA, LRRC41, LSM14A, MAP7, MECP2, MED16, MED4, MFF, MIX23, MNAT1, MOB4, MTMR9, MTRFR, NABP2, NELFE, NUP62, OSBPL9, P2RX4, PAPSS1, PGD, PHB1, PHF14, PLPP6, PPM1F, PPP1CA, PRCC, PRG2, PRKD2, PYGB, RAB27A, RAB35, RABGGTA, RACK1, RAE1, RBBP6, RBM15, RBMX, REEP5, SARNP, SEC24A, SEC24D, SELENOH, SEPTIN8, SEPTIN9, SFPQ, SLC27A2, SNRNP70, SORBS3, SRSF9, SSB, STEAP3, TERF2IP, THOC7, TIMM13, TNPO3, TOMM22, TOMM70, TXNDC11, UNC13D, USP16, VDAC2, VPS13C, VPS53, WWP2, YY1, ZDHHC20, ZFR, ZNF148, ZNF212

Column: JHA2-5-1243-s004.xlsx-OS-Discovery_Cohort_SWOG_27
Genes (15): AHCY, ARHGEF40, BCAT1, CETN3, DIDO1, HDGF, IPO9, MIDEAS, MTMR9, NUP214, NUP62, PRCC, PYGB, TRAPPC9, VDAC2
